Paper: PMC8042097 (part 2 of 5)
Gene lists read by software from the paper's tables and supplementary files (Rummagene). Names were converted to human gene symbols, whatever the organism studied; row order is not kept.

Column: 41467_2021_22225_MOESM4_ESM.xlsx-Sheet1-Unnamed_114
Caption: Differential expression analysis was performed and normalized counts were generated using the DESeq**2**  Supplementary Data 2
Genes (5): EPN2, EFCC1, MCAM, HSPB6, RBM20

Column: 41467_2021_22225_MOESM4_ESM.xlsx-Sheet1-Unnamed_115
Caption: Differential expression analysis was performed and normalized counts were generated using the DESeq**2**  Supplementary Data 2
Genes (6): SC5D, RNF112, SLCO2A1, CCER2, TCF7L2, PPP1R13B

Column: 41467_2021_22225_MOESM4_ESM.xlsx-Sheet1-Unnamed_116
Caption: Differential expression analysis was performed and normalized counts were generated using the DESeq**2**  Supplementary Data 2
Genes (5): AHNAK2, TRAF4, SIAE, DLL3, CASP7

Column: 41467_2021_22225_MOESM4_ESM.xlsx-Sheet1-Unnamed_117
Caption: Differential expression analysis was performed and normalized counts were generated using the DESeq**2**  Supplementary Data 2
Genes (5): NTM, SFXN4, APOE, JAG2, TAOK1

Column: 41467_2021_22225_MOESM4_ESM.xlsx-Sheet1-Unnamed_118
Caption: Differential expression analysis was performed and normalized counts were generated using the DESeq**2**  Supplementary Data 2
Genes (6): DYRK4, OMG, ASPDH, PPP2R2C, NUDT14, MCMBP

Column: 41467_2021_22225_MOESM4_ESM.xlsx-Sheet1-Unnamed_119
Caption: Differential expression analysis was performed and normalized counts were generated using the DESeq**2**  Supplementary Data 2
Genes (6): EVI2A, GCHFR, FGFBP2, RPL21, PIANP, ZNF578

Column: 41467_2021_22225_MOESM4_ESM.xlsx-Sheet1-Unnamed_120
Caption: Differential expression analysis was performed and normalized counts were generated using the DESeq**2**  Supplementary Data 2
Genes (6): EBF3, LTK, GPR162, LTBP1, TLR6, RND2

Column: 41467_2021_22225_MOESM4_ESM.xlsx-Sheet1-Unnamed_121
Caption: Differential expression analysis was performed and normalized counts were generated using the DESeq**2**  Supplementary Data 2
Genes (6): STK32C, RBM47, SQOR, SPSB2, GFAP, TMEM178A

Column: 41467_2021_22225_MOESM4_ESM.xlsx-Sheet1-Unnamed_122
Caption: Differential expression analysis was performed and normalized counts were generated using the DESeq**2**  Supplementary Data 2
Genes (6): ZNF652, C1GALT1C1L, C1R, INPP5A, HPSE, RASL12

Column: 41467_2021_22225_MOESM4_ESM.xlsx-Sheet1-Unnamed_123
Caption: Differential expression analysis was performed and normalized counts were generated using the DESeq**2**  Supplementary Data 2
Genes (5): GPAT3, ZNF511, NRXN1, ISG20, CLSTN3

Column: 41467_2021_22225_MOESM4_ESM.xlsx-Sheet1-Unnamed_125
Caption: Differential expression analysis was performed and normalized counts were generated using the DESeq**2**  Supplementary Data 2
Genes (5): ALPK1, TMEM80, LRRK1, LRRTM1, KLRC3

Column: 41467_2021_22225_MOESM4_ESM.xlsx-Sheet1-Unnamed_126
Caption: Differential expression analysis was performed and normalized counts were generated using the DESeq**2**  Supplementary Data 2
Genes (5): CACNG4, DUSP16, KCNIP3, RPLP2, USP53

Column: 41467_2021_22225_MOESM4_ESM.xlsx-Sheet1-Unnamed_128
Caption: Differential expression analysis was performed and normalized counts were generated using the DESeq**2**  Supplementary Data 2
Genes (6): ST6GAL2, TVP23A, TRIM6, MAPK4, KCNJ8, APELA

Column: 41467_2021_22225_MOESM4_ESM.xlsx-Sheet1-Unnamed_129
Caption: Differential expression analysis was performed and normalized counts were generated using the DESeq**2**  Supplementary Data 2
Genes (6): ST8SIA1, MVP, INHBB, ST8SIA3, TLL1, TUB

Column: 41467_2021_22225_MOESM4_ESM.xlsx-Sheet1-Unnamed_130
Caption: Differential expression analysis was performed and normalized counts were generated using the DESeq**2**  Supplementary Data 2
Genes (6): CNTNAP5, TSPAN11, HAS3, HPGD, LMO1, CDH20

Column: 41467_2021_22225_MOESM4_ESM.xlsx-Sheet1-Unnamed_131
Caption: Differential expression analysis was performed and normalized counts were generated using the DESeq**2**  Supplementary Data 2
Genes (6): SALL3, TEAD1, PLEKHG4B, TWF1, LYPD1, VAT1L

Column: 41467_2021_22225_MOESM4_ESM.xlsx-Sheet1-Unnamed_132
Caption: Differential expression analysis was performed and normalized counts were generated using the DESeq**2**  Supplementary Data 2
Genes (6): NCKAP5, TUBA1A, PLCG2, C9, ATCAY, RRAS2

Column: 41467_2021_22225_MOESM4_ESM.xlsx-Sheet1-Unnamed_133
Caption: Differential expression analysis was performed and normalized counts were generated using the DESeq**2**  Supplementary Data 2
Genes (6): OCLN, LRP1B, SERGEF, ASIC1, SHD, CLMB

Column: 41467_2021_22225_MOESM4_ESM.xlsx-Sheet1-Unnamed_134
Caption: Differential expression analysis was performed and normalized counts were generated using the DESeq**2**  Supplementary Data 2
Genes (6): FOXF1, TNFAIP6, HSD11B1L, TRPC7, ZDHHC13, TMT1A

Column: 41467_2021_22225_MOESM4_ESM.xlsx-Sheet1-Unnamed_135
Caption: Differential expression analysis was performed and normalized counts were generated using the DESeq**2**  Supplementary Data 2
Genes (6): SH3RF2, CBFA2T3, ANO5, CSRNP3, TUBB4A, SLC4A8

Column: 41467_2021_22225_MOESM4_ESM.xlsx-Sheet1-Unnamed_136
Caption: Differential expression analysis was performed and normalized counts were generated using the DESeq**2**  Supplementary Data 2
Genes (6): RAP1GAP2, INSR, CERKL, ADRB2, SVIP, SUOX

Column: 41467_2021_22225_MOESM4_ESM.xlsx-Sheet1-Unnamed_137
Caption: Differential expression analysis was performed and normalized counts were generated using the DESeq**2**  Supplementary Data 2
Genes (6): S1PR2, PDE1A, SLIT3, EIF3M, ZC3H10, ENO3

Column: 41467_2021_22225_MOESM4_ESM.xlsx-Sheet1-Unnamed_138
Caption: Differential expression analysis was performed and normalized counts were generated using the DESeq**2**  Supplementary Data 2
Genes (6): CD59, ZNF136, CALCRL, SRGAP1, PITPNM3, MYLK4

Column: 41467_2021_22225_MOESM4_ESM.xlsx-Sheet1-Unnamed_139
Caption: Differential expression analysis was performed and normalized counts were generated using the DESeq**2**  Supplementary Data 2
Genes (6): RBM24, TFPI, APIP, FRS2, ZNF443, RASD1

Column: 41467_2021_22225_MOESM4_ESM.xlsx-Sheet1-Unnamed_140
Caption: Differential expression analysis was performed and normalized counts were generated using the DESeq**2**  Supplementary Data 2
Genes (6): RAB34, THAP2, RNF144B, ANKAR, TRIM44, ZNF429

Column: 41467_2021_22225_MOESM4_ESM.xlsx-Sheet1-Unnamed_141
Caption: Differential expression analysis was performed and normalized counts were generated using the DESeq**2**  Supplementary Data 2
Genes (5): TSPAN18, AKAP19, KRT19, MICA, BBS10

Column: 41467_2021_22225_MOESM4_ESM.xlsx-Sheet1-Unnamed_142
Caption: Differential expression analysis was performed and normalized counts were generated using the DESeq**2**  Supplementary Data 2
Genes (6): APLP1, SLC35C1, RFTN2, CLIC5, KRT17, DUSP6

Column: 41467_2021_22225_MOESM4_ESM.xlsx-Sheet1-Unnamed_143
Caption: Differential expression analysis was performed and normalized counts were generated using the DESeq**2**  Supplementary Data 2
Genes (6): ZNF585B, SCYL2, CYP39A1, HAP1, DDB2, ERBB4

Column: 41467_2021_22225_MOESM4_ESM.xlsx-Sheet1-Unnamed_144
Caption: Differential expression analysis was performed and normalized counts were generated using the DESeq**2**  Supplementary Data 2
Genes (6): FN1, C6orf141, SLC43A1, ASCL1, HCRT, SIRT2

Column: 41467_2021_22225_MOESM4_ESM.xlsx-Sheet1-Unnamed_145
Caption: Differential expression analysis was performed and normalized counts were generated using the DESeq**2**  Supplementary Data 2
Genes (6): CCDC86, EPHA4, IRGQ, NAGS, HSP90B1, IMPG1

Column: 41467_2021_22225_MOESM4_ESM.xlsx-Sheet1-Unnamed_146
Caption: Differential expression analysis was performed and normalized counts were generated using the DESeq**2**  Supplementary Data 2
Genes (6): ITGB3, ALDH1L2, KCNE4, TPD52L1, PRPF19, ZNF283

Column: 41467_2021_22225_MOESM4_ESM.xlsx-Sheet1-Unnamed_147
Caption: Differential expression analysis was performed and normalized counts were generated using the DESeq**2**  Supplementary Data 2
Genes (5): TMEM109, ARHGAP18, SKAP1, RFX4, SERPINE2

Column: 41467_2021_22225_MOESM4_ESM.xlsx-Sheet1-Unnamed_148
Caption: Differential expression analysis was performed and normalized counts were generated using the DESeq**2**  Supplementary Data 2
Genes (5): TKFC, C1QTNF1, SAMD3, ZNF649, COL4A4

Column: 41467_2021_22225_MOESM4_ESM.xlsx-Sheet1-Unnamed_149
Caption: Differential expression analysis was performed and normalized counts were generated using the DESeq**2**  Supplementary Data 2
Genes (6): COL4A3, CYB561A3, RBFOX3, TMEM132C, PLAGL1, ZNF880

Column: 41467_2021_22225_MOESM4_ESM.xlsx-Sheet1-Unnamed_150
Caption: Differential expression analysis was performed and normalized counts were generated using the DESeq**2**  Supplementary Data 2
Genes (5): ZNF415, MTA2, DNER, CRYL1, BAIAP2

Column: 41467_2021_22225_MOESM4_ESM.xlsx-Sheet1-Unnamed_151
Caption: Differential expression analysis was performed and normalized counts were generated using the DESeq**2**  Supplementary Data 2
Genes (6): SACS, DYNC1I1, HNRNPUL2, SIRPA, ZNF583, GCGR

Column: 41467_2021_22225_MOESM4_ESM.xlsx-Sheet1-Unnamed_152
Caption: Differential expression analysis was performed and normalized counts were generated using the DESeq**2**  Supplementary Data 2
Genes (5): OGFOD3, B3GLCT, SMIM17, WDR74, CYP3A4

Column: 41467_2021_22225_MOESM4_ESM.xlsx-Sheet1-Unnamed_153
Caption: Differential expression analysis was performed and normalized counts were generated using the DESeq**2**  Supplementary Data 2
Genes (5): BMP2, CABLES1, ESRRA, TSC22D1, MDFIC

Column: 41467_2021_22225_MOESM4_ESM.xlsx-Sheet1-Unnamed_154
Caption: Differential expression analysis was performed and normalized counts were generated using the DESeq**2**  Supplementary Data 2
Genes (6): ZNF211, SLA, RUBCNL, TRMT112, RNF125, LAMP5

Column: 41467_2021_22225_MOESM4_ESM.xlsx-Sheet1-Unnamed_156
Caption: Differential expression analysis was performed and normalized counts were generated using the DESeq**2**  Supplementary Data 2
Genes (5): PCDH17, HACD4, PLPP2, FAU, ID2

Column: 41467_2021_22225_MOESM4_ESM.xlsx-Sheet1-Unnamed_157
Caption: Differential expression analysis was performed and normalized counts were generated using the DESeq**2**  Supplementary Data 2
Genes (5): KIDINS220, CAPN1, KCTD12, CNN2, EMILIN3

Column: 41467_2021_22225_MOESM4_ESM.xlsx-Sheet1-Unnamed_158
Caption: Differential expression analysis was performed and normalized counts were generated using the DESeq**2**  Supplementary Data 2
Genes (6): TMC1, OSR1, RIMS4, CD70, SLC29A2, EDNRB

Column: 41467_2021_22225_MOESM4_ESM.xlsx-Sheet1-Unnamed_159
Caption: Differential expression analysis was performed and normalized counts were generated using the DESeq**2**  Supplementary Data 2
Genes (6): NCAM2, GPC6, GCNT1, TP53I3, ICAM1, RPS6KB2

Column: 41467_2021_22225_MOESM4_ESM.xlsx-Sheet1-Unnamed_160
Caption: Differential expression analysis was performed and normalized counts were generated using the DESeq**2**  Supplementary Data 2
Genes (5): PCP4, KLF2, EFNB2, CORO1B, YPEL5

Column: 41467_2021_22225_MOESM4_ESM.xlsx-Sheet1-Unnamed_161
Caption: Differential expression analysis was performed and normalized counts were generated using the DESeq**2**  Supplementary Data 2
Genes (6): NDRG2, COL27A1, DCAF5, LBH, AIP, CNFN

Column: 41467_2021_22225_MOESM4_ESM.xlsx-Sheet1-Unnamed_162
Caption: Differential expression analysis was performed and normalized counts were generated using the DESeq**2**  Supplementary Data 2
Genes (6): NDUFV1, ARHGEF40, SPAST, LHX6, KLK10, SEZ6L

Column: 41467_2021_22225_MOESM4_ESM.xlsx-Sheet1-Unnamed_163
Caption: Differential expression analysis was performed and normalized counts were generated using the DESeq**2**  Supplementary Data 2
Genes (6): SALL2, PTGS1, MRPL21, TIMP3, ZNF600, CDC42EP3

Column: 41467_2021_22225_MOESM4_ESM.xlsx-Sheet1-Unnamed_164
Caption: Differential expression analysis was performed and normalized counts were generated using the DESeq**2**  Supplementary Data 2
Genes (6): MFNG, FAM110C, LMX1B, INPPL1, RHOQ, ABHD4

Column: 41467_2021_22225_MOESM4_ESM.xlsx-Sheet1-Unnamed_165
Caption: Differential expression analysis was performed and normalized counts were generated using the DESeq**2**  Supplementary Data 2
Genes (6): CDC42EP1, SLC22A17, SNTG2, MRPL48, HMCN2, CRIPT

Column: 41467_2021_22225_MOESM4_ESM.xlsx-Sheet1-Unnamed_166
Caption: Differential expression analysis was performed and normalized counts were generated using the DESeq**2**  Supplementary Data 2
Genes (6): ASS1, FBXO11, C22orf23, MYT1L, PRKD1, POLD3

Column: 41467_2021_22225_MOESM4_ESM.xlsx-Sheet1-Unnamed_167
Caption: Differential expression analysis was performed and normalized counts were generated using the DESeq**2**  Supplementary Data 2
Genes (6): CHADL, KLHL29, FIBCD1, NPAS3, ARRB1, FOXN2

Column: 41467_2021_22225_MOESM4_ESM.xlsx-Sheet1-Unnamed_168
Caption: Differential expression analysis was performed and normalized counts were generated using the DESeq**2**  Supplementary Data 2
Genes (6): LRFN5, MAP6, SPTBN1, FOSL2, LRRN1, COL5A1

Column: 41467_2021_22225_MOESM4_ESM.xlsx-Sheet1-Unnamed_169
Caption: Differential expression analysis was performed and normalized counts were generated using the DESeq**2**  Supplementary Data 2
Genes (6): PLB1, TSKU, ATP2B2, TMEM17, SIX1, SOHLH1

Column: 41467_2021_22225_MOESM4_ESM.xlsx-Sheet1-Unnamed_170
Caption: Differential expression analysis was performed and normalized counts were generated using the DESeq**2**  Supplementary Data 2
Genes (6): KCNT1, CYP1B1, PAK1, HIF1A, GASK1A, PELI1

Column: 41467_2021_22225_MOESM4_ESM.xlsx-Sheet1-Unnamed_171
Caption: Differential expression analysis was performed and normalized counts were generated using the DESeq**2**  Supplementary Data 2
Genes (6): CSPG5, PPEF1, YAP1, PKDCC, HSPA2, TGFA

Column: 41467_2021_22225_MOESM4_ESM.xlsx-Sheet1-Unnamed_172
Caption: Differential expression analysis was performed and normalized counts were generated using the DESeq**2**  Supplementary Data 2
Genes (6): ZFP36L1, GPC3, SLC38A3, DCUN1D5, RTKN, EML6

Column: 41467_2021_22225_MOESM4_ESM.xlsx-Sheet1-Unnamed_173
Caption: Differential expression analysis was performed and normalized counts were generated using the DESeq**2**  Supplementary Data 2
Genes (5): ANXA4, LRRTM4, SMOC1, WNT5A, CASP4

Column: 41467_2021_22225_MOESM4_ESM.xlsx-Sheet1-Unnamed_174
Caption: Differential expression analysis was performed and normalized counts were generated using the DESeq**2**  Supplementary Data 2
Genes (5): SLC35F2, CCDC80, ST3GAL5, EVA1A, DPF3

Column: 41467_2021_22225_MOESM4_ESM.xlsx-Sheet1-Unnamed_175
Caption: Differential expression analysis was performed and normalized counts were generated using the DESeq**2**  Supplementary Data 2
Genes (5): REEP1, SLC15A2, TRABD2A, DDX10, TGFB3

Column: 41467_2021_22225_MOESM4_ESM.xlsx-Sheet1-Unnamed_178
Caption: Differential expression analysis was performed and normalized counts were generated using the DESeq**2**  Supplementary Data 2
Genes (5): ZNF106, TMPRSS5, GPAT2, SLC9A9, SOWAHC

Column: 41467_2021_22225_MOESM4_ESM.xlsx-Sheet1-Unnamed_179
Caption: Differential expression analysis was performed and normalized counts were generated using the DESeq**2**  Supplementary Data 2
Genes (5): REXO2, P2RY1, MAP1A, DUSP2, ZEB2

Column: 41467_2021_22225_MOESM4_ESM.xlsx-Sheet1-Unnamed_180
Caption: Differential expression analysis was performed and normalized counts were generated using the DESeq**2**  Supplementary Data 2
Genes (5): SLITRK3, FHL2, ACVR2A, GATM, HMBS

Column: 41467_2021_22225_MOESM4_ESM.xlsx-Sheet1-Unnamed_182
Caption: Differential expression analysis was performed and normalized counts were generated using the DESeq**2**  Supplementary Data 2
Genes (5): GALNT13, RORA, AMER3, CLMP, BCHE

Column: 41467_2021_22225_MOESM4_ESM.xlsx-Sheet1-Unnamed_183
Caption: Differential expression analysis was performed and normalized counts were generated using the DESeq**2**  Supplementary Data 2
Genes (5): SCN3B, EPHB3, IGDCC4, SLC4A10, SCN9A

Column: 41467_2021_22225_MOESM4_ESM.xlsx-Sheet1-Unnamed_184
Caption: Differential expression analysis was performed and normalized counts were generated using the DESeq**2**  Supplementary Data 2
Genes (5): MREG, SCN2A, ROBO3, LRRC49, MASP1

Column: 41467_2021_22225_MOESM4_ESM.xlsx-Sheet1-Unnamed_185
Caption: Differential expression analysis was performed and normalized counts were generated using the DESeq**2**  Supplementary Data 2
Genes (5): NEO1, FKBP4, FEV, SCN1A, ATP13A4

Column: 41467_2021_22225_MOESM4_ESM.xlsx-Sheet1-Unnamed_186
Caption: Differential expression analysis was performed and normalized counts were generated using the DESeq**2**  Supplementary Data 2
Genes (5): ITFG2, SP100, SESTD1, PCDH7, TSPAN3

Column: 41467_2021_22225_MOESM4_ESM.xlsx-Sheet1-Unnamed_188
Caption: Differential expression analysis was performed and normalized counts were generated using the DESeq**2**  Supplementary Data 2
Genes (5): ZNF804A, INPP5D, NCAPD2, ABHD2, GABRB1

Column: 41467_2021_22225_MOESM4_ESM.xlsx-Sheet1-Unnamed_189
Caption: Differential expression analysis was performed and normalized counts were generated using the DESeq**2**  Supplementary Data 2
Genes (5): PDGFRA, FAM171B, NOP2, OTOS, METRN

Column: 41467_2021_22225_MOESM4_ESM.xlsx-Sheet1-Unnamed_191
Caption: Differential expression analysis was performed and normalized counts were generated using the DESeq**2**  Supplementary Data 2
Genes (5): PTH2R, SPARCL1, YBX3, PASK, PAQR4

Column: 41467_2021_22225_MOESM4_ESM.xlsx-Sheet1-Unnamed_192
Caption: Differential expression analysis was performed and normalized counts were generated using the DESeq**2**  Supplementary Data 2
Genes (5): CPS1, MANSC1, ABAT, HERC5, TGM3

Column: 41467_2021_22225_MOESM4_ESM.xlsx-Sheet1-Unnamed_194
Caption: Differential expression analysis was performed and normalized counts were generated using the DESeq**2**  Supplementary Data 2
Genes (5): ARL6IP1, SLC16A14, EDNRA, CMAS, PLCB4

Column: 41467_2021_22225_MOESM4_ESM.xlsx-Sheet1-Unnamed_195
Caption: Differential expression analysis was performed and normalized counts were generated using the DESeq**2**  Supplementary Data 2
Genes (5): SYT17, GASK1B, B3GNT7, FOXA2, MRPS35

Column: 41467_2021_22225_MOESM4_ESM.xlsx-Sheet1-Unnamed_199
Caption: Differential expression analysis was performed and normalized counts were generated using the DESeq**2**  Supplementary Data 2
Genes (5): COX14, SLCO4A1, MMP2, CTNND2, FERMT1

Column: 41467_2021_22225_MOESM4_ESM.xlsx-Sheet1-Unnamed_200
Caption: Differential expression analysis was performed and normalized counts were generated using the DESeq**2**  Supplementary Data 2
Genes (5): CDH10, ATF1, MT2A, SOX18, TMX4

Column: 41467_2021_22225_MOESM4_ESM.xlsx-Sheet1-Unnamed_201
Caption: Differential expression analysis was performed and normalized counts were generated using the DESeq**2**  Supplementary Data 2
Genes (5): CDH6, PCBP2, TCEA2, PAK5, MT1M

Column: 41467_2021_22225_MOESM4_ESM.xlsx-Sheet1-Unnamed_206
Caption: Differential expression analysis was performed and normalized counts were generated using the DESeq**2**  Supplementary Data 2
Genes (5): SHMT2, TK2, PNPLA3, NKAIN4, ADAMTS6

Column: 41467_2021_22225_MOESM4_ESM.xlsx-Sheet1-Unnamed_207
Caption: Differential expression analysis was performed and normalized counts were generated using the DESeq**2**  Supplementary Data 2
Genes (5): CXADR, DDIT3, HAPLN1, SHISAL1, CDH13

Column: 41467_2021_22225_MOESM4_ESM.xlsx-Sheet1-Unnamed_208
Caption: Differential expression analysis was performed and normalized counts were generated using the DESeq**2**  Supplementary Data 2
Genes (5): KCNN2, GRIK1, MBD6, CHL1, CYB5D2

Column: 41467_2021_22225_MOESM4_ESM.xlsx-Sheet1-Unnamed_209
Caption: Differential expression analysis was performed and normalized counts were generated using the DESeq**2**  Supplementary Data 2
Genes (5): PIP4K2C, GDF9, S100B, LOC728392, RFTN1

Column: 41467_2021_22225_MOESM4_ESM.xlsx-Sheet1-Unnamed_210
Caption: Differential expression analysis was performed and normalized counts were generated using the DESeq**2**  Supplementary Data 2
Genes (5): PCDHB6, DTX3, TMEM121B, CMTM7, FGF11

Column: 41467_2021_22225_MOESM4_ESM.xlsx-Sheet1-Unnamed_212
Caption: Differential expression analysis was performed and normalized counts were generated using the DESeq**2**  Supplementary Data 2
Genes (5): PCDHGC4, SCN5A, PMP22, CDK4, SOX10

Column: 41467_2021_22225_MOESM4_ESM.xlsx-Sheet1-Unnamed_215
Caption: Differential expression analysis was performed and normalized counts were generated using the DESeq**2**  Supplementary Data 2
Genes (5): PPP1R3G, METTL1, SLC6A1, CACNA1D, SLC47A1

Column: 41467_2021_22225_MOESM4_ESM.xlsx-Sheet1-Unnamed_216
Caption: Differential expression analysis was performed and normalized counts were generated using the DESeq**2**  Supplementary Data 2
Genes (5): NRSN1, FOXP1, EEF1AKMT3, SPECC1, BTD

Column: 41467_2021_22225_MOESM4_ESM.xlsx-Sheet1-Unnamed_217
Caption: Differential expression analysis was performed and normalized counts were generated using the DESeq**2**  Supplementary Data 2
Genes (5): SATB1, GRIK2, TSFM, PDIA5, DHRS7B

Column: 41467_2021_22225_MOESM4_ESM.xlsx-Sheet1-Unnamed_219
Caption: Differential expression analysis was performed and normalized counts were generated using the DESeq**2**  Supplementary Data 2
Genes (5): THRB, ATP23, PDE7B, SLC46A1, ABTB1

Column: 41467_2021_22225_MOESM4_ESM.xlsx-Sheet1-Unnamed_221
Caption: Differential expression analysis was performed and normalized counts were generated using the DESeq**2**  Supplementary Data 2
Genes (5): TLCD1, ZNF620, TIAM2, PLCH1, LGR5

Column: 41467_2021_22225_MOESM4_ESM.xlsx-Sheet1-Unnamed_222
Caption: Differential expression analysis was performed and normalized counts were generated using the DESeq**2**  Supplementary Data 2
Genes (5): SLC22A3, PTX3, ZNF501, CPD, ACSS3

Column: 41467_2021_22225_MOESM4_ESM.xlsx-Sheet1-Unnamed_226
Caption: Differential expression analysis was performed and normalized counts were generated using the DESeq**2**  Supplementary Data 2
Genes (5): AP2B1, SPON2, CADM2, SNRPF, NXPH1

Column: 41467_2021_22225_MOESM4_ESM.xlsx-Sheet1-Unnamed_230
Caption: Differential expression analysis was performed and normalized counts were generated using the DESeq**2**  Supplementary Data 2
Genes (5): PARPBP, ADCYAP1R1, ALCAM, CPZ, APPBP2

Column: 41467_2021_22225_MOESM4_ESM.xlsx-Sheet1-Unnamed_231
Caption: Differential expression analysis was performed and normalized counts were generated using the DESeq**2**  Supplementary Data 2
Genes (5): UNG, TANC2, SFRP4, CCDC149, TAGLN3

Column: 41467_2021_22225_MOESM4_ESM.xlsx-Sheet1-Unnamed_232
Caption: Differential expression analysis was performed and normalized counts were generated using the DESeq**2**  Supplementary Data 2
Genes (5): CD200, GLTP, PITPNC1, LGI2, PGAM2

Column: 41467_2021_22225_MOESM4_ESM.xlsx-Sheet1-Unnamed_234
Caption: Differential expression analysis was performed and normalized counts were generated using the DESeq**2**  Supplementary Data 2
Genes (5): EGFR, LSAMP, FGF5, TTYH2, GIT2

Column: 41467_2021_22225_MOESM4_ESM.xlsx-Sheet1-Unnamed_235
Caption: Differential expression analysis was performed and normalized counts were generated using the DESeq**2**  Supplementary Data 2
Genes (5): BMP3, FAM216A, ELN, MIF4GD, TMCC1

Column: 41467_2021_22225_MOESM4_ESM.xlsx-Sheet1-Unnamed_236
Caption: Differential expression analysis was performed and normalized counts were generated using the DESeq**2**  Supplementary Data 2
Genes (5): TIMP2, SSC4D, RPH3A, TMEM108, SPP1

Column: 41467_2021_22225_MOESM4_ESM.xlsx-Sheet1-Unnamed_237
Caption: Differential expression analysis was performed and normalized counts were generated using the DESeq**2**  Supplementary Data 2
Genes (5): OAS3, MTTP, RAB31, SAMD9L, TF

Column: 41467_2021_22225_MOESM4_ESM.xlsx-Sheet1-Unnamed_239
Caption: Differential expression analysis was performed and normalized counts were generated using the DESeq**2**  Supplementary Data 2
Genes (5): RNF13, RFC5, CDH2, LRRN3, COL25A1

Column: 41467_2021_22225_MOESM4_ESM.xlsx-Sheet1-Unnamed_240
Caption: Differential expression analysis was performed and normalized counts were generated using the DESeq**2**  Supplementary Data 2
Genes (5): NOL4, TIFA, KCND2, PFN2, MLEC

Column: 41467_2021_22225_MOESM4_ESM.xlsx-Sheet1-Unnamed_241
Caption: Differential expression analysis was performed and normalized counts were generated using the DESeq**2**  Supplementary Data 2
Genes (5): SELENOT, ABCB9, FHIP1A, DTNA, TSPAN12

Column: 41467_2021_22225_MOESM4_ESM.xlsx-Sheet1-Unnamed_242
Caption: Differential expression analysis was performed and normalized counts were generated using the DESeq**2**  Supplementary Data 2
Genes (5): SLC39A6, PTPRZ1, ACSL1, KCNAB1, ARL6IP4

Column: 41467_2021_22225_MOESM4_ESM.xlsx-Sheet1-Unnamed_243
Caption: Differential expression analysis was performed and normalized counts were generated using the DESeq**2**  Supplementary Data 2
Genes (5): FLNC, SKIL, RILPL2, CCDC110, TCF4

Column: 41467_2021_22225_MOESM4_ESM.xlsx-Sheet1-Unnamed_244
Caption: Differential expression analysis was performed and normalized counts were generated using the DESeq**2**  Supplementary Data 2
Genes (5): MEST, DDX55, PIGN, CLDN11, MTNR1A

Column: 41467_2021_22225_MOESM4_ESM.xlsx-Sheet1-Unnamed_245
Caption: Differential expression analysis was performed and normalized counts were generated using the DESeq**2**  Supplementary Data 2
Genes (5): RARRES2, APC2, SLC12A7, KCNMB2, NCOR2

Column: 41467_2021_22225_MOESM4_ESM.xlsx-Sheet1-Unnamed_246
Caption: Differential expression analysis was performed and normalized counts were generated using the DESeq**2**  Supplementary Data 2
Genes (5): NPR3, TMEM176A, KLHL24, PUS1, GNG7

Column: 41467_2021_22225_MOESM4_ESM.xlsx-Sheet1-Unnamed_247
Caption: Differential expression analysis was performed and normalized counts were generated using the DESeq**2**  Supplementary Data 2
Genes (5): PTPRS, DAB2, DPP6, FGF12, NOC4L

Column: 41467_2021_22225_MOESM4_ESM.xlsx-Sheet1-Unnamed_248
Caption: Differential expression analysis was performed and normalized counts were generated using the DESeq**2**  Supplementary Data 2
Genes (5): MICU2, CERS4, CSGALNACT1, EDIL3, PLAAT1

Column: 41467_2021_22225_MOESM4_ESM.xlsx-Sheet1-Unnamed_249
Caption: Differential expression analysis was performed and normalized counts were generated using the DESeq**2**  Supplementary Data 2
Genes (5): SLC44A2, MIPEP, STMN4, GLRX, ATP13A5

Column: 41467_2021_22225_MOESM4_ESM.xlsx-Sheet1-Unnamed_251
Caption: Differential expression analysis was performed and normalized counts were generated using the DESeq**2**  Supplementary Data 2
Genes (5): PARP4, CA8, TCF7, BRME1, APOD
